Paper: PMC7247577
Gene lists read by software from the paper's tables and supplementary files (Rummagene). Names were converted to human gene symbols, whatever the organism studied; row order is not kept.

Column: ijms-21-03157.nxml--ABC_Transporter
Genes (9): ABCB1 ABCC1 ABCC10 ABCC11 ABCC2 ABCC3 ABCC4 ABCC6 ABCG2

Column: ijms-21-03157.nxml--SLC_Transporter
Genes (7): SLC22A16 SLC22A5 SLC22A8 SLCO1A2 SLCO1B1 SLCO1B3 SLCO2B1
